Gene lists read by software from the paper's tables and supplementary files (Rummagene). Names were converted to human gene symbols, whatever the organism studied; row order is not kept.

Genes (377): ANLN, DDIT4, ACVR1, ADAM8, NMU, COL1A2, RUNX1, YWHAZ, CDA, SLAMF9, ACTN4, RRAS, PPP1R3B, ELF4, TMC7, CNN2, LDHA, OSBPL3, JUP, RNF149, TSKU, THBS2, SOX11, TMPRSS4, KLF6, SMAD3, MROH6, CDH3, PTHLH, H1-0, MXD1, PCDH1, ANXA3, NTMT2, NOD2, JOSD1, SLC16A3, PFKP, BMAL2, CTNNA1, CELSR1, CMTM1, MMP11, INHBA, NDE1, PLIN3, CTTN, TPBG, BCL10, SPOCD1, PKM, KLF7, VDR, PPP1R13L, CREG2, KRT7, COL5A1, COL10A1, DUSP7, CTHRC1, GPR87, MBOAT2, LGALS3, SDC4, PERM1, MEAK7, SLC2A1, PEDS1, COL8A2, ARF4, GJB4, IL1A, S100A2, S100A10, ACTN1, NTF4, ACTBL2, CMTM3, KRT19, ST8SIA2, TRIP10, TACSTD2, PLAT, ASAP2, SLC44A1, WNT2, CD55, PLAUR, TRIM29, AMIGO2, COL7A1, CKLF, FN1, S100P, WDR1, ANXA2, PMAIP1, PML, AP1S3, TMEM43, IL1RAP, RIPK2, TFAP2A, SULF1, SEMA7A, ITGA2, TREM1, FHL2, PRSS22, IRAK2, ATOSB, TM4SF1, TRIM59, KRT17, PANX1, COL5A2, RHOC, PLOD1, TNFRSF21, FGD6, INF2, LAMC2, LDAF1, DPY19L1, FMN1, TMEM40, NECTIN4, TEAD3, DKK1, SULF2, PLA2R1, MNMIP1, ITGB1, PGM2L1, ADAM9, HK1, EZR, C5orf46, ACTL6A, FOSL2, ITGB6, ARF6, TPM4, PIGA, TES, B3GNT5, AREG, MUC4, SEMA4B, RHOA, SLC2A3, TWIST1, TGFA, CALB2, IGFL3, TNFRSF10B, PTTG1IP, SPATS2L, KCTD5, MET, PHLDA2, TNS4, RUNX2, PPP1R15A, PDCD10, ADM, KCTD11, ELOVL1, RALB, ARL4C, GJB2, S100A6, ITGA6, MPZL2, RPE, ASPH, LANCL3, LAMA3, ULBP2, NRP2, SLCO4A1, TBC1D2, OSBPL10, ITGB4, IBSP, GNA15, PLK3, TTYH3, MMP13, MYL12A, FSCN1, BHLHE40, HS3ST1, AEBP1, INSIG2, CALU, IGFBP3, S100A16, PATL1, PLEC, KIF26B, IGLON5, FOXL1, B4GALT5, HILPDA, IGFL2, SDR16C5, ITPR3, WNT7B, CLIC3, TRIM16, MYH9, PTPN12, ANXA8L1, FA2H, ECT2, PHLDA1, POSTN, TINAGL1, P2RY2, ADAMTS7, COX6B2, MXRA5, NOX4, MYOF, VCL, E2F7, LEMD1, LIMK1, RAC1, SBNO2, SLC11A1, SFN, PGK1, GJB3, RHOF, BEAN1, REEP3, CD276, ANXA8, MALL, ZNF185, CATSPER1, IL1RN, SCEL, APOL1, SERPINH1, LAMB3, NET1, TNFRSF10A, B4GALT1, ANTXR2, TAGLN2, AHNAK2, BZW1, SERPINB5, CD109, ZDHHC7, CAST, MYO1E, OPN3, ANXA1, EPHA2, KRT16, VASP, ABTB2, RAP2B, ACTB, TMOD3, PLOD2, COL1A1, TNFRSF12A, ADGRF4, PPARD, PLPP4, ITPRIP, LOXL2, VGLL4, PLEKHN1, PCDH7, CNOT12, PSEN1, LMO7, TBX15, PDLIM7, HK2, PPARG, ITGA3, PPP1R3G, SUGCT, MELTF, COL17A1, RHBDF1, RALA, KCNN4, ITGA11, TMEM87A, EGLN3, PITX1, ALDOA, OXSR1, APLP2, EREG, NIBAN2, ECM1, PIAS3, COL11A1, SDC1, ANO1, TMEM158, GPX8, ENTHD1, CEBPB, CHMP2B, KIF23, PKD1L2, SFXN3, FOSL1, PTGES, MAP4K4, SACK1A, PLS3, FNDC3B, ERO1A, CRABP2, NTM, INPP4B, MAFF, CSTB, SOX4, MMP14, S100A11, EFNB1, PADI1, OASL, RAI14, COL12A1, P4HA1, TMBIM1, TNFSF9, PTPN14, ABLIM3, ENO1, IFI27, CAP1, LRRC15, BCL9L, CAPN2, SLC20A1, UNC5B, AFAP1, COLGALT1, TMEM92, CRYBG2, LY6E, CDCP1, GALNT5, ITGB5, ZFP36L1, FRMD5, CGB7, BMP1, SMURF1, MYD88, PLEK2, GPRC5A, LRRC8A, HRH1, WDFY1, DIAPH1, LIF, CST6, TNNT1, ARPC2, PLAU, FLNB, MICAL2
Column: 13148_2021_1016_MOESM6_ESM.xlsx-Sheet1-GENE
Caption: Pearson correlation analysis was used to find genes related to hypoxia scores (Additional file **6**)  Additional file 6. Supplementary Table 3. Genes positively related to hypoxia score using pearson correlation analyse in TCGA PAAD samples

Genes (6): CDH1, NOX4, VIM, SNAI1, ACTB, CDH2
Column: 13148_2021_1016_MOESM1_ESM.docx-0-Gene
Caption: Human pancreatic cancer cell lines HPAC and Panc**1**  Additional file 1. Supplementary Information

Paper: PMC7836598
